Paper: PMC11484934
Gene lists read by software from the paper's tables and supplementary files (Rummagene). Names were converted to human gene symbols, whatever the organism studied; row order is not kept.

Column: 41467_2024_53238_MOESM3_ESM.xlsx-3_repeats-Symbol
Genes (2170): A2M AAMP AARS1 AARS2 AASS ABAT ABCB1 ABCC1 ABCE1 ABCF1 ABHD10 ABHD14B ABLIM1 ACAA1 ACAA2 ACACA ACADM ACADS ACADSB ACADVL ACAT1 ACAT2 ACBD3 ACIN1 ACLY ACO2 ACOT2 ACOT7 ACOT8 ACOT9 ACOX1 ACOX3 ACP1 ACSF2 ACSL3 ACSL4 ACSL5 ACSS1 ACSS3 ACTA1 ACTA2 ACTB ACTBL2 ACTL6A ACTN1 ACTN4 ACTR10 ACTR1A ACTR2 ACTR3 ACY1 ADAM10 ADAR ADD1 ADD3 ADH4 ADH5 ADK ADNP ADPGK ADRM1 ADSL ADSS2 AFDN AFP AGFG1 AGFG2 AGMAT AGPS AGRN AGT AHCY AHCYL1 AHNAK AHSA1 AHSG AIFM1 AIFM2 AIMP1 AIP AJUBA AK1 AK2 AK3 AK4 AKAP12 AKAP8 AKR1A1 AKR1B10 AKR1C1 AKR1C2 AKR1C3 AKR7A2 ALAD ALAS1 ALB ALCAM ALDH16A1 ALDH18A1 ALDH1A1 ALDH1B1 ALDH1L1 ALDH2 ALDH3A2 ALDH4A1 ALDH5A1 ALDH6A1 ALDH7A1 ALDH9A1 ALDOA ALDOC ALYREF AMBP AMT ANKRD17 ANKRD28 ANLN ANP32A ANP32B ANP32E ANPEP ANXA11 ANXA2 ANXA3 ANXA4 ANXA5 ANXA6 AP1B1 AP1G1 AP1G2 AP1M1 AP2A1 AP2A2 AP2B1 AP3B1 AP3D1 APEH APEX1 API5 APMAP APOA1 APOB APOC1 APOC3 APOE APOH APP APRT AQR ARAP1 ARCN1 ARF1 ARF3 ARF4 ARF5 ARFGAP1 ARFGAP2 ARFGAP3 ARG2 ARHGAP1 ARHGAP17 ARHGAP18 ARHGDIA ARHGEF1 ARHGEF28 ARID1A ARID3A ARL1 ARL6IP5 ARPC1B ARPC2 ARPC3 ARPC4 ARPC5 ARPP19 ARSB ASAH1 ASF1A ASGR1 ASGR2 ASL ASMTL ASNS ASPH ASPSCR1 ASRGL1 ASS1 ATE1 ATG4B ATG7 ATIC ATL2 ATOX1 ATP1A1 ATP1B1 ATP1B3 ATP2A2 ATP5F1A ATP5F1B ATP5F1C ATP5MG ATP5PB ATP5PD ATP5PF ATP5PO ATP6V1A ATP6V1B2 ATP6V1C1 ATP6V1D ATRN ATXN10 ATXN2L AURKA BACC1 BAG2 BAG3 BAG4 BAG6 BAX BCAM BCAP31 BCAS2 BCAT1 BCCIP BCKDHA BCKDHB BCKDK BCLAF1 BCR BID BIRC5 BKGD BLVRA BLVRB BOD1L1 BOLA3 BOP1 BPNT1 BRD4 BSG BTAF1 BTF3 BTF3L4 BUB1 BUB3 BYSL BZW1 C1QBP C2 C2orf72 C3 C4B C4BPA C5 CAB39 CACYBP CAD CADM1 CALD1 CALM3 CALR CALU CAMK2D CAMK2G CAMSAP3 CAND1 CANX CAP1 CAPN1 CAPNS1 CAPRIN1 CAPZA1 CAPZA2 CAPZB CARS1 CARS2 CASK CASP3 CAST CAT CAVIN2 CBR1 CBX1 CBX3 CBX5 CCAR1 CCAR2 CCDC12 CCDC124 CCDC22 CCDC47 CCNK CCS CCT2 CCT3 CCT4 CCT5 CCT6A CCT7 CCT8 CD2AP CD2BP2 CD55 CD59 CD7 CD74 CDC37 CDC42 CDC5L CDK1 CDK11B CDK2 CDK5 CDK5RAP3 CDK6 CDK7 CDV3 CEACAM1 CEBPZ CELF1 CEP43 CES1 CES2 CFB CFDP1 CFI CFL1 CFL2 CHD4 CHEK2 CHERP CHID1 CHMP4A CHMP5 CHORDC1 CHTOP CHUK CIAO1 CIAPIN1 CIRBP CISD3 CIZ1 CKAP4 CKAP5 CKB CLASP1 CLASP2 CLGN CLIC1 CLIC4 CLNS1A CLPTM1 CLPX CLTC CLU CLYBL CMPK1 CNBP CNDP2 CNN2 CNN3 CNOT1 CNOT12 CNOT3 CNP CNPY2 COASY COBLL1 COG4 COG5 COLGALT1 COMT COPA COPB1 COPB2 COPE COPG1 COPS2 COPS3 COPS4 COPS5 COPS6 COPS7B COPZ1 COQ9 CORO1B CORO1C COX4I1 COX5A COX5B COX6B1 COX7A2 COXFA4 CP CPD CPLX2 CPNE1 CPNE3 CPOX CPPED1 CPQ CPS1 CPSF1 CPSF2 CPSF6 CPT2 CPVL CRAT CRK CRKL CRLF1 CRTAP CRYZ CRYZL1 CS CSDE1 CSE1L CSK CSNK2A1 CSNK2A2 CSNK2B CST3 CSTB CSTF2 CSTF3 CTBP1 CTH CTNNA1 CTNNB1 CTNNBIP1 CTNND1 CTPS1 CTSA CTSB CTSC CTSD CTSH CTSL CTTN CUL3 CUL4A CUL4B CUTA CWC22 CWF19L1 CXADR CYB5A CYB5B CYB5R3 CYC1 CYCS CYRIB DAP3 DARS1 DAZAP1 DBI DBN1 DBNL DBT DCAF8 DCPH1 DCPS DCTN1 DCTN2 DCTN3 DCTPP1 DCXR DDAH1 DDAH2 DDB1 DDI2 DDOST DDRGK1 DDT DDX1 DDX17 DDX18 DDX19B DDX21 DDX23 DDX27 DDX39A DDX39B DDX3X DDX3Y DDX42 DDX46 DDX47 DDX5 DDX6 DECR1 DEGS1 DENR DERA DFFA DHCR24 DHFR DHRS2 DHX15 DHX16 DHX9 DIAPH1 DIP2B DIS3 DKC1 DLAT DLD DLG1 DLST DMD DNAJA1 DNAJA2 DNAJA3 DNAJB1 DNAJB11 DNAJC13 DNAJC2 DNAJC3 DNAJC7 DNAJC8 DNM1L DNM2 DNMT1 DNPEP DNPH1 DPM1 DPP3 DPY30 DPYSL2 DRG1 DSG2 DSP DSTN DTD1 DTNA DTYMK DUSP3 DUT DYNC1H1 DYNC1I2 DYNC1LI1 DYNC1LI2 DYNLL1 DYNLL2 ECH1 ECHDC1 ECHS1 ECI1 ECI2 ECPAS EDC4 EDF1 EEA1 EED EEF1A1 EEF1B2 EEF1D EEF1E1 EEF1G EEF2 EEF2K EFHD2 EFTUD2 EHBP1 EHD1 EHHADH EIF1 EIF1AY EIF1B EIF2AK2 EIF2B1 EIF2B2 EIF2B4 EIF2B5 EIF2D EIF2S1 EIF2S2 EIF2S3 EIF3A EIF3B EIF3CL EIF3D EIF3E EIF3F EIF3G EIF3H EIF3I EIF3J EIF3K EIF3L EIF3M EIF4A1 EIF4A2 EIF4A3 EIF4B EIF4E EIF4E2 EIF4G1 EIF4G2 EIF4G3 EIF4H EIF5 EIF5AL1 EIF5B EIF6 ELAC2 ELAVL1 ELOB ELOC ELP1 EMC1 EML4 ENO1 ENO2 ENO3 ENOPH1 ENPP1 ENTPD5 ENTPD6 ENY2 EPB41 EPB41L2 EPCAM EPHX1 EPHX2 EPPK1 EPRS1 EPS15L1 EPS8L2 ERAL1 ERBB2 ERH ERLEC1 ERLIN1 ERLIN2 ERMP1 ERO1A ERP29 ERP44 ESD ESPN ESYT1 ESYT2 ETF1 ETFA ETFB ETHE1 EWSR1 EXOC5 EXOSC1 EXOSC3 EXOSC6 EXOSC7 EZR F11R F2 FABP1 FABP5 FADS1 FADS2 FAH FAHD1 FAHD2B FAM169A FARP1 FARS2 FARSA FARSB FASN FASTKD2 FASTKD4 FBXO2 FCHSD2 FDFT1 FDPS FDXR FECH FEN1 FGA FGB FGG FH FHL3 FIBP FKBP10 FKBP1A FKBP2 FKBP3 FKBP4 FKBP5 FKBP9 FLII FLNA FLNB FLNC FN1 FN3K FNBP1L FNDC3B FRAS1 FRYL FSCN1 FTCD FTH1 FTL FTO FUBP1 FUBP3 FUCA1 FUS G3BP1 G3BP2 G6PD GAA GADD45GIP1 GALE GALK1 GALM GALNT2 GAMT GANAB GAPDH GART GAS2 GATB GATC GATD3 GBA1 GBE1 GBF1 GCAT GCHFR GCLC GCLM GCN1 GCSH GDI1 GDI2 GEMIN2 GEMIN5 GET3 GFM1 GFPT1 GGCT GGH GGPS1 GID8 GIGYF2 GINS3 GK GLA GLB1 GLDC GLO1 GLOD4 GLRX GLRX3 GLRX5 GLS GLUD1 GMDS GMPPA GMPR2 GMPS GNAI2 GNAI3 GNB1 GNB2 GNL3 GNPAT GNPDA1 GNPNAT1 GNS GOLGA2 GOLGA3 GOLGA4 GOLGB1 GOLIM4 GOLPH3 GON7 GORASP2 GOSR1 GOSR2 GOT1 GOT2 GPC3 GPD1 GPI GPKOW GPT2 GPX1 GRB2 GRHPR GRN GRPEL1 GRSF1 GSDME GSN GSPT1 GSR GSS GSTA1 GSTO1 GSTZ1 GTF2F2 GTF2I GTPBP1 GTPBP4 GYS1 H1-0 H1-3 H2AC25 H2AZ1 H2AZ2 H2BC12L H2BC13 H2BC14 H2BC18 H2BC21 H3-3B H3C12 H4C16 H6PD HACD3 HACL2 HADH HADHA HADHB HAGH HARS1 HAT1 HAX1 HCFC1 HDAC1 HDAC2 HDGF HDGFL2 HDLBP HEXA HEXB HEXIM1 HGD HGS HIBADH HIBCH HINT1 HINT2 HIP1R HK2 HLA-A HLA-B HLA-C HMBS HMGA2 HMGB1 HMGB2 HMGB3 HMGCS1 HMOX1 HMOX2 HNMT HNRNPA0 HNRNPA1 HNRNPA2B1 HNRNPA3 HNRNPAB HNRNPC HNRNPD HNRNPDL HNRNPF HNRNPH1 HNRNPH2 HNRNPH3 HNRNPK HNRNPL HNRNPLL HNRNPM HNRNPR HNRNPU HNRNPUL1 HNRNPUL2 HP HPD HPRT1 HRAS HS1BP3 HSBP1 HSD17B10 HSD17B11 HSD17B12 HSD17B4 HSD17B8 HSDL2 HSP90AA1 HSP90AB1 HSP90B1 HSPA1B HSPA1L HSPA2 HSPA4 HSPA4L HSPA5 HSPA8 HSPA9 HSPB1 HSPD1 HSPE1 HSPH1 HTATSF1 HTRA2 HUWE1 HYOU1 HYPK IARS1 IARS2 IBA57 ICAM1 IDE IDH1 IDH2 IDH3A IDH3B IDI1 IGF1R IGF2BP1 IGF2BP2 IGF2BP3 IGF2R IGFBP1 IK ILF2 ILF3 IMMT IMPDH2 INPPL1 INSR IPO4 IPO5 IPO7 IPO9 IQGAP1 IQGAP2 IRF2BP2 ISCU ISG15 ISOC1 ISOC2 IST1 ITGA2 ITGAV ITGB1 ITIH2 ITPA IVD IWS1 JMJD6 JPT1 JUP KARS1 KDM1A KDM3B KGD4 KHDRBS1 KHSRP KIF1B KIF1C KIF20A KIF4A KIF5B KLC1 KPNA1 KPNA2 KPNA3 KPNA4 KPNA6 KPNB1 KRAS KTN1 KYNU LAD1 LAMA5 LAMB1 LAMC1 LAMP1 LAMP2 LAMTOR5 LANCL1 LAP3 LARP1 LARS1 LASP1 LDHA LDLR LEO1 LETM1 LGALS1 LGALS3BP LGMN LIG1 LIMA1 LMAN2 LMNA LMNB1 LMNB2 LMO7 LONP1 LPP LRBA LRCH4 LRP1 LRPAP1 LRPPRC LRRC1 LRRC47 LRRC59 LRRFIP1 LSM1 LSM2 LSM4 LTA4H LTN1 LUC7L3 LYPLA1 LYPLA2 MACF1 MACROH2A1 MAGED2 MAN1A2 MAN2B1 MANBA MANF MAP2K1 MAP2K2 MAP4 MAP4K4 MAPK1 MAPK13 MAPK3 MAPRE1 MAPRE2 MARCKS MARS2 MAT1A MAT2A MAT2B MATN3 MATR3 MAVS MBD3 MCAT MCCC1 MCCC2 MCFD2 MCM2 MCM3 MCM3AP MCM4 MCM5 MCM7 MCRIP1 MCTS1 MDH1 MDH2 MED24 MESD MET METAP1 METAP2 METTL15 METTL3 MFN2 MGME1 MGRN1 MGST1 MIA2 MIA3 MIF MINPP1 MIPEP MIX23 MKI67 MLYCD MMUT MOB4 MOCS3 MOGS MOV10 MPC2 MPDU1 MPDZ MPHOSPH10 MPI MPST MPZL1 MRPL1 MRPL11 MRPL12 MRPL13 MRPL15 MRPL19 MRPL2 MRPL21 MRPL24 MRPL3 MRPL37 MRPL38 MRPL39 MRPL40 MRPL44 MRPL46 MRPL50 MRPL55 MRPS10 MRPS14 MRPS22 MRPS25 MRPS27 MRPS28 MRPS34 MRPS35 MRPS9 MRTFB MSH2 MSH6 MSI2 MT-CO2 MT1G MT1X MT2A MTA1 MTA2 MTA3 MTAP MTDH MTG1 MTHFD1 MTHFD1L MTHFD2 MTPN MTREX MTTP MTX2 MYBBP1A MYDGF MYG1 MYH10 MYH11 MYH9 MYL12B MYL6 MYO1B MYO1C N4BP1 NAA15 NAA38 NAA50 NACA NAE1 NAMPT NANS NAP1L1 NAP1L4 NAPA NARS1 NARS2 NASP NAXE NBAS NCAPD2 NCAPG NCBP1 NCEH1 NCKAP1 NCLN NCOR1 NDUFA10 NDUFA2 NDUFA5 NDUFA7 NDUFA9 NDUFAB1 NDUFAF2 NDUFB10 NDUFS1 NDUFS2 NDUFS3 NDUFS4 NDUFS5 NDUFS6 NDUFS7 NDUFS8 NDUFV1 NDUFV2 NEDD8-MDP1 NELFA NELFB NEMF NENF NEU1 NFAT5 NFKB1 NFU1 NHERF1 NID1 NIF3L1 NIFK NIPSNAP1 NIPSNAP2 NIT2 NLE1 NLN NME1 NME2 NMT1 NMT2 NOA1 NOLC1 NOMO2 NONO NOP10 NOP2 NOP56 NOP58 NOP9 NPC1 NPC2 NPEPPS NPLOC4 NPM1 NPM3 NQO1 NRAS NRDC NSDHL NSF NSFL1C NSUN2 NT5DC1 NUBP1 NUBP2 NUCB1 NUCB2 NUCLEOLIN NUDC NUDT19 NUDT21 NUDT5 NUFIP2 NUMA1 NUP133 NUP153 NUP155 NUP160 NUP205 NUP214 NUP43 NUP50 NUP62 NUP93 NUP98 NUTF2 OAT OBSL1 OGA OGDH OGT OLA1 OPA1 OPLAH ORC4 ORC5 ORM1 ORM2 OTUB1 OXSR1 P3H1 P3H3 P4HA1 P4HA2 P4HB PA2G4 PAAF1 PABPC1 PABPC4 PABPN1 PACSIN2 PAFAH1B1 PAFAH1B2 PAH PAICS PAK1IP1 PAK2 PAPOLA PAPSS1 PARK7 PARN PARP1 PC PCBP1 PCBP2 PCBP3 PCCA PCCB PCF11 PCID2 PCK2 PCMT1 PCNA PCYOX1 PCYT2 PDCD4 PDCD5 PDCD6 PDCD6IP PDE12 PDF PDHA1 PDHB PDHX PDIA3 PDIA4 PDIA5 PDIA6 PDLIM1 PDLIM5 PDPK1 PDXDC1 PDXK PEBP1 PEG10 PEG3 PELP1 PEPD PES1 PEX14 PFAS PFDN1 PFDN2 PFDN5 PFDN6 PFKL PFN1 PGAM1 PGD PGK1 PGK2 PGLS PGM1 PGM2 PGM3 PGP PGRMC1 PGRMC2 PHB1 PHB2 PHGDH PIP4K2A PIPOX PIR PITPNB PITRM1 PKLR PKM PLAA PLEC PLIN2 PLIN3 PLOD1 PLOD2 PLOD3 PLPBP PLRG1 PLS3 PLXNB1 PLXNB2 PMM2 PMPCA PMPCB PNN PNO1 PNP PNPO PNPT1 POFUT1 POGLUT3 POLA1 POLDIP3 POLR1A POLR1C POLR1G POLR2A POLR2C POLR2D POLR2E POLR3A POLR3D POLRMT POM121C POR POTEE POTEI PPA1 PPA2 PPAN-P2RY11 PPAT PPIA PPIB PPID PPIF PPIH PPIL2 PPIL4 PPL PPM1B PPM1G PPP1CA PPP1CB PPP1CC PPP1R12A PPP1R7 PPP1R9A PPP2CA PPP2R1A PPP2R1B PPP2R2A PPP4C PPP5C PPP6C PPP6R2 PPT1 PQBP1 PRC1 PRCP PRDX1 PRDX2 PRDX3 PRDX4 PRDX5 PRDX6 PREP PRKACA PRKAR1A PRKAR2A PRKCSH PRKDC PRKRA PRMT1 PRMT5 PRNP PRORP PRPF19 PRPF3 PRPF4 PRPF40A PRPF6 PRPF8 PRPS1 PRPS2 PRPSAP1 PRPSAP2 PRRC1 PRRC2C PRSS1 PRSS2 PSAP PSAT1 PSIP1 PSMA2 PSMA3 PSMA4 PSMA5 PSMA6 PSMA7 PSMB1 PSMB2 PSMB3 PSMB4 PSMB5 PSMB6 PSMB7 PSMC1 PSMC2 PSMC3 PSMC4 PSMC5 PSMC6 PSMD1 PSMD10 PSMD11 PSMD12 PSMD13 PSMD14 PSMD2 PSMD3 PSMD4 PSMD6 PSMD7 PSMD8 PSMD9 PSME1 PSME2 PSME3 PSME3IP1 PSME4 PSMG1 PSPC1 PSPH PTBP1 PTBP3 PTCD1 PTCD3 PTGES2 PTGES3 PTGR1 PTK7 PTMA PTPN1 PTPN11 PTPRF PTRHD1 PUF60 PUM1 PUM3 PUS1 PUS7 PVR PYCR1 PYCR2 PYGB PYGL PYM1 QDPR QKI QNG1 QPRT QRSL1 QSOX2 QTRT2 RAB11B RAB14 RAB18 RAB1A RAB1B RAB21 RAB2A RAB3D RAB3GAP1 RAB3GAP2 RAB5A RAB5B RAB5C RAB6A RAB6C RAB7A RABGAP1 RABL6 RAC1 RACK1 RAD21 RAD23B RAD50 RAE1 RALA RALB RALY RAN RANBP1 RANBP2 RANBP3 RANBP6 RANGAP1 RAP1A RAP1B RAP2A RARS1 RAVER1 RB1 RBBP4 RBBP7 RBBP9 RBFOX2 RBM12 RBM14 RBM15 RBM17 RBM25 RBM27 RBM28 RBM39 RBM4 RBM4B RBMX RBP4 RCC1 RCC2 RCN1 RCN2 RCOR1 RDH11 RDX RECQL REEP5 RELA RETSAT REXO2 RFC3 RGN RHOA RHOB RHOC RIF1 RING1 RNASET2 RNF113A RNF40 RNGTT RNH1 RNMT RNPEP RO60 ROCK2 RP2 RPA1 RPL10 RPL10A RPL11 RPL12 RPL13 RPL13A RPL14 RPL15 RPL17 RPL18 RPL19 RPL21 RPL23 RPL23A RPL24 RPL27A RPL28 RPL29 RPL3 RPL30 RPL31 RPL32 RPL4 RPL5 RPL6 RPL7 RPL7A RPL8 RPLP0 RPLP1 RPLP2 RPN1 RPN2 RPP40 RPRD1A RPRD1B RPS10 RPS12 RPS13 RPS14 RPS15 RPS17 RPS18 RPS19 RPS2 RPS20 RPS21 RPS24 RPS27A RPS28 RPS3 RPS3A RPS4X RPS4Y1 RPS5 RPS6 RPS6KA1 RPS6KA3 RPS7 RPS8 RPS9 RPSA2 RRBP1 RRM1 RRM2 RRP12 RRP8 RRP9 RSL1D1 RTCA RTCB RTF1 RTF2 RTN3 RTRAF RUVBL1 RUVBL2 S100A1 S100A11 S100A13 S100A16 S100P SAE1 SAFB SAFB2 SAP18 SAP30BP SAR1A SARDH SARS2 SART1 SART3 SBDS SBNO1 SCAF4 SCAMP1 SCAMP2 SCAMP3 SCCPDH SCD SCFD1 SCLY SCO1 SCO2 SCP2 SCRN1 SCYL1 SDF2L1 SDF4 SDHA SDHAF2 SDHB SDR39U1 SEC13 SEC16A SEC23A SEC23B SEC23IP SEC24A SEC24B SEC24C SEC24D SEC31A SEC61A1 SEL1L SEPHS1 SERBP1 SERPINA1 SERPINA3 SERPINA5 SERPINA7 SERPIND1 SERPINF2 SERPINH1 SET SF1 SF3A1 SF3A2 SF3A3 SF3B1 SF3B2 SF3B3 SF3B4 SF3B6 SFN SFPQ SFXN1 SGPL1 SGTA SH3BP1 SH3GL1 SH3PXD2B SHMT1 SHMT2 SHPK SHTN1 SKIC8 SKP1 SLC16A3 SLC1A5 SLC25A10 SLC25A12 SLC25A3 SLC25A4 SLC25A5 SLC25A6 SLC27A2 SLC2A1 SLC2A3 SLC38A2 SLC39A14 SLC3A2 SLC4A1AP SMARCA4 SMARCA5 SMARCB1 SMARCC1 SMARCC2 SMC1A SMC2 SMC3 SMCHD1 SMN1 SMNDC1 SMS SMU1 SNAP23 SNAP29 SNAPIN SND1 SNRNP200 SNRNP70 SNRPA SNRPA1 SNRPB SNRPB2 SNRPC SNRPD1 SNRPD2 SNRPD3 SNRPE SNRPG SNRPN SNTB1 SNTB2 SNX2 SNX3 SNX4 SNX6 SOD1 SOD2 SON SORBS1 SORBS2 SORBS3 SORD SORT1 SP1 SPAG9 SPATS2L SPCS2 SPCS3 SPP1 SPR SPTAN1 SPTBN1 SPTBN2 SPTBN4 SPTLC1 SPTLC2 SRC SRM SRP14 SRP19 SRP54 SRP68 SRP72 SRPRA SRPRB SRRM2 SRRT SRSF1 SRSF10 SRSF11 SRSF3 SRSF5 SRSF6 SRSF7 SRXN1 SS18 SSB SSBP1 SSR1 SSR4 ST13 ST20-MTHFS ST6GAL1 STAM STAM2 STAT1 STAT3 STAU1 STIP1 STK10 STK24 STK25 STK26 STMN1 STOML2 STRAP STRN STT3A STX7 STXBP3 SUB1 SUCLA2 SUCLG1 SUCLG2 SUGP2 SUGT1 SULT1A1 SULT1A3 SULT2A1 SUPT5H SUPT6H SUPV3L1 SURF4 SVIL SYMPK SYNCRIP TACC1 TACC3 TACO1 TAF15 TAF4 TAGLN TAGLN2 TALDO1 TARDBP TARS1 TAX1BP3 TBC1D13 TBC1D15 TBC1D4 TBCA TBL1X TBL1XR1 TCEA1 TCEA3 TCERG1 TCOF1 TCP1 TDP2 TERF2IP TF TFB1M TFG TFPI TFRC TGFBR3 TGOLN2 THBS1 THOP1 THUMPD1 TIA1 TIAL1 TIMCC TIMM13 TIMM44 TIMM50 TIMM8A TIPRL TJP1 TJP2 TK1 TKFC TKT TLN1 TM9SF1 TMED10 TMED4 TMEM214 TMOD3 TMPO TMT1A TMX1 TNFRSF10B TNPO1 TNPO2 TNS3 TOM1 TOMM22 TOMM34 TOMM40 TOMM70 TOP1 TOP2A TOR1A TOR1AIP2 TOR1B TOX4 TPD52 TPD52L2 TPI1 TPM1 TPM2 TPM3 TPM4 TPP1 TPP2 TPR TPT1 TPX2 TRAP1 TRIAP1 TRIM24 TRIM25 TRIM27 TRIM28 TRIP12 TRMT1 TRMU TRRAP TRUB1 TRUB2 TSFM TSLIG3A TSLIG3B TSN TSNAX TSPAN6 TST TTC38 TTC4 TTI1 TTLL12 TUBA1A TUBA4A TUBA8 TUBAL3 TUBB TUBB1 TUBB2B TUBB3 TUBB4B TUBB6 TUBB8 TUFM TWF2 TXLNA TXN TXN2 TXNDC12 TXNDC17 TXNDC5 TXNDC9 TXNL1 TXNRD1 TXNRD2 TYMS U2AF2 U2SURP UAP1 UBA1 UBA2 UBA3 UBA6 UBAP2L UBE2I UBE2K UBE2L3 UBE2M UBE2N UBE2O UBE2V1 UBE4B UBFD1 UBL4A UBQLN1 UBQLN2 UBQLN4 UBR4 UBR5 UBXN4 UBXN7 UCHL3 UCHL5 UFD1 UFL1 UFM1 UGDH UGGT1 UGP2 UMPS UNC119B UPF1 UQCC2 UQCRB UQCRC1 UQCRC2 UQCRH URB1 UROD USO1 USP11 USP14 USP19 USP24 USP34 USP5 USP7 UTP14A UTP20 UTRN VAC14 VAPB VARS1 VARS2 VASP VAT1 VAV2 VBP1 VCL VCP VDAC1 VIL1 VPS26A VPS35 VPS4B VSNL1 VTA1 VWA8 WAPL WARS1 WASL WDFY1 WDHD1 WDR1 WDR12 WDR46 WDR5 WDR77 WFS1 WIZ XAB2 XPNPEP1 XPNPEP3 XPO1 XPO5 XPOT XRCC5 XRCC6 XRN2 XYLB YAP1 YARS1 YARS2 YBX1 YBX3 YES1 YKT6 YME1L1 YWHAB YWHAE YWHAG YWHAH YWHAQ YWHAZ ZBED1 ZC3H11A ZC3H14 ZC3H15 ZC3H4 ZC3HAV1 ZCCHC3 ZFPL1 ZFR ZMAT2 ZMPSTE24 ZNF207 ZNF217 ZNF638 ZNRD2 ZPR1 ZRANB2 ZW10 ZYX

Column: 41467_2024_53238_MOESM4_ESM.xlsx-Sheet2-Symbol
Genes (65): ACSL5 ACTA1 ACTA2 ACTBL2 ADH5 APRT ARF3 COPA CPSF2 CRKL CTSC DNAJA1 DSP DYNC1LI1 DYNC1LI2 EHHADH EIF3H GAPDH GEMIN5 GMPS HDAC2 HINT1 HMGCS1 HNRNPUL2 KPNA2 MRPS35 MYBBP1A MYH10 NDUFS1 NOP56 NUP133 OXSR1 PARP1 PDXDC1 PEG10 PGAM1 PGM1 PHB1 PKLR PMM2 PNPT1 POLR2A PRPF8 PRPS1 PSMD6 PTGES3 RAN RNPEP RPL13A RPL4 RPL7 RPS14 RPS15 RPS2 RPS7 SEC23IP SFN SMC1A STK24 TCERG1 TRIM25 U2AF2 VIL1 XPO1 YWHAH
